Paper: PMC4633733 (part 2 of 3)
Source: Rummagene, which extracts columns of genes from supplementary tables. Genes are given as human symbols even where the study used another organism, and not in the table's order.

Column: ncomms9489-s2.xlsx-HSCvsMEP-Gene
Caption: Supplementary Data 1DMR lists for the comparisons in Table1
Genes (1379): CSNK1E, RFXAP, ITGB7, NDUFS5, INTS9, OR52A1, ARIH2, FYB1, PAX5, ANKRD33B, EGFL8, KCTD19, CASTOR2, ARID2, HDAC4, ZFPM2, PRR35, IL1B, EXOC2, AGPAT2, TBCA, S100A7, BMP4, MRPL13, ATP13A3, CXXC5, ATOX1, EPHA4, PRTFDC1, ARHGAP31, PCBP1, LHFPL6, CAVIN2, SYNGR1, REXO2, PRG2, QKI, KCNH2, ZNF175, MAMDC2, IRS2, FBRSL1, ESM1, MRPS23, PFKFB3, MICAL3, MRM1, MGAT4A, MYBPHL, UPF2, IYD, SYTL3, TOMM34, FECH, NCOA2, UBR3, ARHGEF12, FARP1, TAGLN2, TMEM72, MYEOV, MECP2, NOTCH4, ASCC1, ZFYVE28, OSCAR, ITGAV, TUBB1, RNF126, ANKRD44, APEH, G3BP1, SYTL4, PKP4, WDFY2, TMEM183A, EGR2, PLEKHF1, TOP2B, KALRN, KRT8, TFRC, MOB3C, IFT54, DNAJA4, MAN2A2, KLHL6, CRIM1, RFK, EVPL, PXT1, CD83, TRIM26, C6orf47, PDE4C, BLOC1S4, ABLIM1, FHDC1, ZMIZ2, RASA3, GABBR1, RUNX2, ZKSCAN3, RCN2, ILKAP, TGFBR1, ZBTB49, BCAS3, PARVG, SEC14L2, SLC7A1, ZNF384, SECTM1, SMAD3, MRPL46, TESPA1, ARRB1, BATF, C6orf132, SLC3A2, SECISBP2, SNUPN, H2AC15, STIMATE, NHLRC2, KIAA0232, TIMP2, DAG1, SLMAP, SLC38A12, PAOX, ADAM19, PCMTD1, LY9, JAM3, TMPRSS12, CLPTM1L, SNX22, ETV6, MEF2D, TFB1M, QTRT2, SERTAD2, LGMN, STAM2, MYOM1, GLB1, SHQ1, ZNF652, CS, LRRFIP1, SMAD2, ATXN1, PRPSAP1, PRSS1, SMG5, GALNT10, SNX18, ZBTB44, GATA1, ERI1, ARIH1, PDAP1, PDZK1IP1, ZNF611, RIPOR2, ATP2A2, PTPRA, PSMB9, RSPH9, SPAG1, RFT1, STAG1, PARD3, PRR5L, DDAH1, ARNT2, TFR2, LSP1, SLC35A4, EPB41L5, FBXO31, DOCK9, TRIM71, SEC14L3, EXPH5, LDHD, CDC42EP4, WT1, PTGFRN, PEX5, TCF7L2, CTSE, AGPAT1, SH3BP5, CLXN, ACOX1, NFKBIA, AFG2A, MFSD1, MOV10, LGALS3, ZNF862, IFITM3, TBCD, ZBTB48, IL6ST, CDKN1A, MTIF3, CHID1, HNRNPR, TRIM31, ABHD18, PIK3R1, PLEKHA7, CBLL1, VSTM1, ARHGEF2, UBA3, DERA, SMYD1, MEIS1, IL40, CDT1, ST6GALNAC1, VPS53, AKT1S1, ST3GAL4, MGAT5B, ANKRD24, SETD3, CLDN15, PAFAH1B1, RHD, ZNRF1, ENDOD1, RBMS1, ANK2, ZNF425, VPS45, SCARB2, SNX20, CLCN5, GNB3, AK9, SH3RF1, WIPI2, MARVELD1, SWT1, SLC35G2, ZNF362, SLC4A1, RPN1, ALCAM, OTUD7A, NRBP1, ALDH6A1, FOXK2, PLEKHO2, EXOC3L4, CFL2, DNAH17, S100A6, ZEB2, AP1M1, ODAD2, WBP4, MFSD6, YWHAG, CPEB3, SINHCAF, CHST2, PLEKHA8, SCARB1, CD200R1, HLA-E, PIKFYVE, CLIC4, SLC6A19, ETFB, RTKN2, SEC14L4, RFC2, JUNB, GJB2, GMEB1, CD38, CHFR, STAT5A, CASP3, RAD52, GALNT2, INTS13, FARP2, TCEANC2, TMPRSS9, ASB1, PDE6G, CLDN3, CHST12, CRYM, DUT, TEX2, ZNF707, TDRD10, TP53BP2, MAP7, SPP1, PLCH1, ALKBH1, AHRR, HOXA7, PIR, CDK19, ABCC4, EFNA5, COL4A4, ABR, INHBA, TUBA3E, CSRP3, PDGFC, TLDC2, KDM4C, MORN3, SERINC5, TNNT3, BACH2, OIT3, OR4D1, KIAA1549, ANPEP, SLC12A7, DST, NEDD9, RADIL, PITPNB, BORCS7, ABHD4, AHSP, BCL2L11, EPN1, TRIM10, PLEKHA6, OPA1, HK1, EFCAB11, RAPGEF6, CD300LB, KDM4A, MIB2, NAP1L4, BNIP3L, RNF144A, IL1RN, TP53RK, PRPF39, ANTXR2, TRIM15, ABCC5, CEP43, ACKR3, DRP2, VARS1, GALNT18, ERICH5, LMAN2, MTCL3, DPF1, EZH2, XDH, WDR1, MED13, WDR86, SDCCAG8, SLPI, CFAP61, NFAT5, SF3B4, ERICH6B, SSR2, BIN3, MTCL2, TMEM14C, BEND7, DCUN1D1, RHCE, RNF167, ADORA2A, PBLD, H6PD, TCF3, SF3A3, BAG3, SPC25, TRIM29, ABTB3, ALDH3A1, GCNT2, C5AR2, HBG2, TPM3, FKBPL, FBXW2, CRHBP, ZBED5, DCAKD, PRKAR1B, HLF, PMM1, STX7, BIK, FEM1C, EIF4E3, PRDM16, COBL, ESPNL, PRKAA1, CHD7, HAS2, NCOR2, ADAMTS7, ELMO3, MAML3, PKLR, PACC1, PROZ, ART4, SSH1, POU2F1, NYNRIN, BAMBI, PDE6H, ALOX12B, CSF3R, SDE2, LRRFIP2, INPP4A, HAUS5, PBX1, CLK3, ARL11, COL20A1, BTC, PAQR5, RGS1, C1orf21, SERPINF1, MAP3K12, CDR2, IBA57, PPT2, ZBTB32, ELMO2, MMD, CD177, EIF5, NADK2, AMPH, CLN8, YIF1B, CD68, SH3TC1, AIP, ZHX2, PRRC2B, LDLRAD3, HOXA6, MEST, HAL, FNDC11, TSBP1, SERPINB6, SHPRH, GSTO1, NCK1, TTLL9, ADAMTS9, HMGA2, GATB, VPS37C, NHS, CIROZ, SLC47A1, ZNF385D, KRT19, MINK1, RGS14, WWTR1, FLT1, ERMAP, CTNNA2, RAB9A, SELENOP, RNASE1, ASH1L, ZSWIM6, RBM19, TMEM108, CYP8B1, CUX1, CDH13, TRHDE, CBFA2T3, MCU, SPATA13, FADS2, MYLIP, PRCD, GSX2, ACKR1, LCK, CYB5B, CAMK2G, SOD2, SFT2D2, MYOM2, SRP14, GAB1, MKI67, INF2, SGMS1, ARFGEF2, ZNF697, ZNF598, RGS17, COMMD7, PRUNE1, AAK1, RCBTB2, LCTL, TNS1, AKR1E2, NEIL2, MCPH1, MBD5, ITIH1, UTS2, SCAND3, GP6, MTURN, DAPP1, NFIX, CASP10, BRD4, BDH1, FGF7, TMEM63A, PDZD2, TBC1D22A, KLRK1, PHGR1, MAOA, OGFOD3, CCR7, MGAT5, CALD1, ITPR3, ZNF688, UBE4A, TM2D2, MRGPRX2, CD34, CABP5, CCNG1, OSBPL10, PDHX, CAPZA2, DDX6, MPO, SLC40A1, XRCC3, RFFL, PRR5, TMEM18, SCN4A, SPTLC2, TENT4B, SEMA4B, RAI1, IL12A, MS4A3, TSPAN4, UNKL, CCDC88C, NPHP1, KCNMA1, BNIP5, GPR63, BRWD1, FOXP1, PLEKHG6, DOCK1, WDR26, DDIT4, AVP, REC8, JARID2, FNTA, LPIN1, FYN, MCRS1, PLD2, FAM20B, XPR1, CPT2, PGM2, ITPR1, ALDH7A1, REV3L, TRAF3, IRF2BP2, NF1, ENC1, TC2N, BHLHE40, NEURL3, FAM114A1, RNF220, ST3GAL1, ATP2A3, STAT3, BASP1, RNF145, TSEN2, ATP5PO, ADCY1, ABHD16A, GMPR2, MAP3K1, TSPY4, PPP4R3A, CRLF3, SLC25A25, MGRN1, CCDC3, PNKD, CCDC69, COL4A2, SACS, GINS4, TBC1D16, P2RY14, CFAP20DC, SLC25A15, RYBP, ARHGAP25, BICD1, MAP4K3, CCIN, SPMIP10, TRIM69, RNF122, PFKP, TANGO2, CPE, HMGB1, C9orf152, TANC1, P4HA2, PTPN23, ZNF662, RAB11FIP1, LRRC75A, CRTC3, MTHFD1L, SLC25A3, WHAMM, C1orf174, PLCL2, PHB1, LHX1, ZNF462, EVL, PRDM1, CDH23, FIBCD1, SOAT2, GASK1B, GIMAP8, PTP4A2, RBPMS2, PSMD11, MSMP, HNF4A, PKM, ALKBH5, MRPS18B, UBE2J2, ARSK, RGS12, XXYLT1, GCLC, S100A5, TSPO2, CD82, DHRS11, RSPH1, DCP2, STOML1, BABAM2, TXNDC2, TRAK2, CDH1, JAML, EPS15, RYR1, ADCY7, CD44, SAMD7, SHANK3, LDLRAP1, FER1L6, DZIP3, BMF, TESC, TBC1D14, EML4, FBXL6, MYH15, TREX2, TSPAN9, ACOT7, HID1, ASPSCR1, DDHD1, RPS6KC1, ART3, NDST1, SND1, OXR1, HK2, AKAP13, AGO2, AZU1, STYXL1, BLOC1S5, NLK, MRC2, SLC13A2, KIF5C, EHF, CFAP251, CPQ, RNF130, RORA, CREBBP, SNORC, GNAO1, MND1, TRIO, NT5C2, KIF26A, CCL1, SLC4A2, TIGD2, CCR8, AZIN1, SCNN1A, ARID1B, SLC25A28, EIF4A3, POLG, DICER1, EPHB3, NOTCH1, RNASE9, WDR45B, CRELD1, PCGF3, ZNF704, DAPK2, SIRAL2, SCARA5, SH3TC2, CNOT12, IFIT1B, EHD3, TNXB, LARP4B, TNK2, GRTP1, SOS2, IL4, FAM178B, DOCK7, IGLL1, MUC21, MCM2, LAMC3, WBP1L, QRICH1, SORBS1, RDH14, HPS4, MACIR, SPEM2, MAPT, EEIG2, ZDHHC19, MICAL2, PLEC, AEBP2, CD55, RCAN2, RACK1, FHL2, BAX, HIVEP3, SMYD3, SLC44A4, NARF, RPTOR, ST6GALNAC3, GNA12, GPR62, UTS2B, NMU, PRF1, NABP2, ABCA4, RERE, INHA, TMEM209, DNAJB6, OLFML2A, RTN3, FRY, AFP, AREL1, SLC14A1, CD47, CLSTN1, PIGL, TRNP1, EIF3H, PTPN21, C1QTNF6, TMEM254, NSMCE1, CTTN, NPL, CDK15, ZNF467, GNG12, CSGALNACT1, TANC2, MPHOSPH9, CCDC47, TRIM62, C5orf58, YRDC, PTPRN2, DCP1A, TBC1D19, HOXB5, ZZEF1, CD180, KCTD1, DGAT2L6, ARHGEF3, CCDC27, DNAAF10, SMIM24, GOLGA3, PML, CCR1, RNF182, SYNCRIP, RTN4, ZNF518B, BANK1, OR6M1, CHCHD10, IL5RA, NAA60, HLA-DMA, RILP, CCR3, TSPYL4, C2CD2, QPCT, DLGAP2, SLC22A23, CLEC16A, MTHFD1, ARHGAP26, NAV2, LGALS4, TTLL10, SLC2A14, TMEM168, SYTL2, MELK, MLXIP, ULK3, LRR1, PEAK1, BOK, SH3RF3, AMZ1, TMEM40, ELAPOR2, TUBA1C, ZDHHC14, EPHX1, MSRB3, SEMA5A, ERI3, BBS9, POC1B, PALM, MINPP1, RNASE7, PIK3CD, ZPBP2, CD79A, JPH2, OR4E2, CD7, HEG1, CSRP1, PRMT3, ARID3A, PELI2, AGPAT4, SLC66A1, DRC8, PDRG1, UBR1, PRKAG2, NTRK1, CEP41, STXBP6, NCAPG, SNTB1, FANCA, RABGAP1L, ZBTB12, ALAS1, MORC2, MAS1L, TAC4, IER5, MGAT1, UBXN6, TMEM86B, LRMDA, ACP3, SP2, SVOPL, MRPL23, TSPAN14, SCD, DTNBP1, SSBP3, TPM1, TRPM2, TMEM135, BCL11A, ZFP36L2, RNF216, CD2AP, OAF, AGPAT3, PLAAT5, ABCB9, RPS6KL1, LMO2, KLF1, NR0B2, USP50, FAM53A, GYPB, EDAR, TRERF1, MMADHC, GNG4, PDE6A, ZNF827, YBX1, ACTBL2, APOL3, PTPN20, IPO11, MGA, IQSEC1, PSMB8, WDR81, DHX16, TFB2M, UFC1, ZNF664, STUB1, GPHRA, ZNF609, FARS2, ASPRV1, MYT1L, SOCS2, ITIH4, CCKBR, GNPTG, AQP1, ATP6V0A4, PRSS48, HPSE2, DNAJC17, ATP8A2, CD52, SEMA3B, FTO, NEIL3, NPM1, LCP1, RIN3, FAM174B, SERINC2, OSBPL5, RBPJ, LINGO1, NEK7, KIFC3, PRRC2A, CDC25B, FRS2, TGIF1, PITX1, CCR2, ATG4D, ITM2C, NR5A2, IRAG1, ACTMAP, TPRA1, BRD2, UVRAG, LRRC17, S100P, ENOX1, CD59, QTMAN, SLCO3A1, ACOX2, INKA2, EXOC6B, DOCK2, ESR2, HS6ST1, DENND4A, HIBADH, TACC1, DUSP14, KLF16, ZFYVE21, CTSO, AKR1C2, HACL2, PRR16, TNFAIP3, DMTN, ZNF552, GNAI1, XCL2, IDH2, H2BC12, ATAD3C, SLC39A4, MYL10, TRAPPC9, RFLNA, RXRB, NFKBIE, ZNF202, RRAGD, IL3, CALM1, TBXAS1, CDC16, PROSER2, TRANK1, CSPP1, FMNL2, PITPNC1, NHEJ1, MED12L, AXIN2, ABCA9, ZFPM1, GAPT, P2RX1, TMEM63C, PAQR8, BAIAP2, ICA1L, EPC1, GPRC5A, MFN2, SLC41A1, TGFBR3, FAM91A1, KCNMB4, TRAM2, MYLK3, DNAH8, XPNPEP1, RIC1, BCOR, EPN2, SCTR, PHYHIP, PPP3R2, ASAP1, ACSL6, NDFIP1, SLC2A6, CAPN3, NSL1, TPCN2, AVEN, COX10, C1QTNF3, CRBN, PIP4K2A, CHRNA2, TRAK1, MAP4K2, GJA5, LRSAM1, C12orf57, CHN2, RASGRP1, PPP1R15A, DUS3L, PSORS1C1, TBC1D13, SHANK1, ANAPC16, NEURL1B, ANKRD55, FCGR2A, MFAP2, ZNF556, FLNB, OR2L13, CCNT1, CAPZB, UBE2K, CD40LG, RUNX3, EZR, VMP1, TTC7A, CHSY1, RPS18, LEKR1, EBF3, MAP3K14, CIBAR2, CYP4F12, CNOT2, CFAP45, ENPP4, VKORC1L1, EPCAM, LRRC47, ITGB1, LMAN2L, NHLH1, CCDC85C, COL6A1, MAD1L1, RAB3IL1, SIL1, SCHIP1, HSPG2, CCDC88A, VPS13D, NECTIN1, CYP1B1, ECE1, SLC11A1, KEL, CPVL, LARS2, TOLLIP, TPX2, HIP1, NPPA, FOXJ2, VAV2, GSE1, SLC9A9, DLC1, LONRF1, PARP9, MTMR12, SYNGAP1, GLOD4, PXYLP1, MIPEP, TNS3, RSU1, KIAA0513, CERS4, AHCYL1, GTPBP1, RASSF5, NUP160, BCL2, CYBRD1, PIEZO1, WDR72, FBLN7, VANGL1, KRT77, TEX101, PAG1, DPEP2, RIN2, GPC4, ABHD17A, RPS6, MYO10, MANBA, NFATC2, DNAJB13, HMCES, ADAM7, VDR, ZNF623, USP6NL, MYL4, SOS1, VAMP4, ZNF19, RREB1, GDF2, ADGRG6, FAM53B, RIPOR1, GRIN1, PDZD8, ADAP1, LRFN1, WRN, CX3CR1, ANXA6, LDB2, STAU2, ANO6, ZNF423, MYL6, KDM1A, ABHD16B, UBASH3A, ATP6V1C1, CDC14A, SLC1A2, GUCY1B1, TSPAN18, CPA3, GCKR, ANK1, LYSMD2, PRDM8, EDC3, LRRC4C, SECISBP2L, H3C2, LCN6, PPP2R5C, CDK6, SYCN, KIF13A, NRIP1, LAT2, RHAG, RELL1, AFF1, SLC30A1, GRM4, PCM1, HIPK2, SHF, SPTBN2, OSBPL6, SLC23A1, STARD8, MFSD2B, RUFY4, TAF15, NHSL2, PLCB3, DENND2B, RFTN1, PUM2, AMOTL2, CUL3, DROSHA, ARMH1, ATP7B, TMEM80, TSPAN13, ZNF215, DOHH, TNFSF10, CHRNA6, SKI, LITAF, FLI1, JCAD, CACNA1D, CYP27C1, CMC2, TSPY2, ANXA2, SYN1, APBB2, SLF2, GRAMD2B, HLA-DMB, FRMD4B, UNC5B, KDM2B, KIFBP, CERT1, DGAT2, POGLUT3, URB2, SLC7A5, ZBTB38, CDC42EP3, DHX15, CHST1, LY6G5C, BZW1, PLXDC2, CACNA1C, ARHGEF10, NAA25, SHCBP1L, KLF13, STAR, INTS3, NCR1, YBX3, DNMBP, ANKRD9, ADARB1, LY6H, PTPN6, MYOT, C1orf116, RRN3, BCAT1, FBLN2, AGRP, EPB42, NFE2, CITED2, LPAR5, PDLIM1, FOXK1, ARL4D, CRYAA, DGLUCY, NFIC, ERC1, ATP11A, ST3GAL2, CD101, DNAAF5, DNAJC9, HOXB3, LIME1, ZFAND3, IL18BP, SNRK

Column: ncomms9489-s2.xlsx-MPPvsL-MPP-Gene
Caption: Supplementary Data 1DMR lists for the comparisons in Table1
Genes (88): BIN3, GSAP, ADORA2A, CTDP1, LGMN, UBASH3A, TRPM2, VWF, BRD1, CBFA2T3, EFNA5, ZMIZ1, ART4, ZNFX1, SKI, MCU, FAM114A1, HTT, ANKRD13A, IL10, CCDC88B, DDX17, IRF8, PTCRA, HMHB1, RHD, MARVELD1, ARHGAP26, PRKCQ, CDKN1A, MAN1A1, C5AR2, PRSS58, RAD51B, RPS6KA2, HS3ST3B1, GOLGA3, OSBPL6, IKBKB, GSE1, CUX1, PRDM16, IL33R, XPO7, SLC12A7, MSS51, BANP, PRKCB, DNASE1L3, RXRA, MKI67, EDEM1, TESC, CCL3, CALHM1, METTL24, SNED1, PFKP, PTPN6, DNTT, PRPF39, BCOR, ZFPM1, HOXB3, CHRNA6, CDH23, MYB, ZFYVE21, PTPRN2, TPCN2, FOXO1, FXYD2, LMO4, TSHR, RELT, ZEB2, MKRN1, ICAM2, MTX2, DOCK9, CACNA1D, MED12L, TLR9, FOXB1, GASK1B, EPB42, PIK3R1, VKORC1L1

Column: ncomms9489-s2.xlsx-MPPvsCMP-Gene
Caption: Supplementary Data 1DMR lists for the comparisons in Table1
Genes (154): ZDHHC14, C6orf47, TMEM63A, CHSY1, MYL4, HOXB4, RFC2, PRG2, CPA3, AGPAT1, UBASH3A, SLC25A3, BCAT1, EXPH5, CCR2, VPS37C, EPS15, SSBP3, ZNF862, FYB1, ZFP36L2, CPEB3, FTO, KLF1, DRC8, TOLLIP, CITED2, BRD4, IBA57, CDH23, ETFB, HLF, MS4A3, RPTOR, BICD1, WDR45B, VKORC1L1, BLOC1S4, KDM4A, AK9, ITIH1, MYOM2, CHRNA6, FXYD1, HAL, PFKP, ARHGEF10, MTCL2, IL5RA, ZNF652, HOXB5, HDAC4, GCNT2, CCR7, AIP, AZU1, CD101, SCAND3, TP53RK, PHGR1, GTPBP1, GPR65, NUP160, HBG2, MGAT5B, ATXN1, CHN2, CSTA, C5orf58, FKBPL, PDE6G, GSE1, IL4, SLC2A6, MPHOSPH9, ERI3, BHLHE40, IL6ST, GATA1, MFSD2B, MYEOV, HIPK2, SOCS2, ZNF19, CD5L, KLRK1, ZBTB12, UBR1, ERICH5, NCR1, MYL10, LY6H, INTS1, STYXL1, S100P, HLA-DMB, ANKRD22, PHLPP1, ERCC3, BCOR, OSBPL6, LONRF1, MIPEP, ST6GALNAC3, CDK6, ESPNL, KIF26A, ZFPM1, SYNGAP1, ANK1, ART4, EPHB3, KBTBD11, PDGFC, ZFYVE28, JAM3, PDE6A, KIFBP, RTN4, FAM114A1, NF1, HOXB3, IQSEC1, RTN3, CYBRD1, KIF5C, PAOX, OR6M1, DNAAF10, RCBTB2, DNAH17, GRAMD2B, KCNMA1, HID1, ERMAP, CAPN3, BIK, CLSTN1, C5AR2, AFP, GLB1, LPIN1, TNFAIP3, RNASE7, CREBBP, KEL, LYSET, PTGFRN, CCDC88A, SFT2D2, PSMB9, NHSL2, ATP2A3, TFB2M

Column: ncomms9489-s2.xlsx-L-MPPvsGMP-Gene
Caption: Supplementary Data 1DMR lists for the comparisons in Table1
Genes (488): MAD2L1, MPZL1, XCR1, RNASE1, DPH5, PFKFB1, ACVR2A, MACIR, DENND1B, PSD3, TBC1D4, CACNA1C, ACSL3, SYNJ2, WDR45B, CTSG, GRN, TRMT10C, AHNAK, CD53, C4orf36, OSCAR, ZNF516, ANKRD28, CEP350, SPTSSA, HIPK1, AKR1C4, VIM, AMOTL2, SLPI, XPNPEP2, FCAR, NCOA4, PIK3CG, MPO, VPS37C, MPPE1, PXDC1, NLRP3, TIMP2, CCDC149, GJB6, MYO1G, BCL2, CACNA2D4, BCL2A1, PACC1, INTS1, BLK, KIF20B, ABR, S100A8, HMGCL, SERPINF1, ARAP1, IL27, MGA, THADA, RGS17, CFAP74, MEF2D, NGFR, AGAP1, ZNF217, RCBTB2, ERCC3, XPNPEP1, SNX29, SORL1, METTL22, LBH, GNE, CD68, ITIH1, CLCN1, KIAA0232, PITPNC1, FAM53B, MFSD2A, IQGAP2, HLX, CCRL2, MPEG1, MANBA, LILRB4, HGF, GAS7, PAOX, ZNF280D, RNF144B, KIF13B, CD300LB, FCER2, DNAAF10, DAZAP2, MACC1, GALNT2, LDHB, STAT3, DCANP1, ST14, NLRC3, RPTOR, NCKAP1L, CHD4, SH3BP4, SLX9, CD36, PCNX1, PITRM1, RNASE3, TNFAIP3, CBFA2T3, PLD1, GOLGA3, C2CD3, CACHD1, SLC39A10, PDCD1, ZSCAN20, SRSF7, ATL3, CD93, TOX2, ACTN4, SND1, GPAM, ZNF689, CREB3L1, ECM1, SPRED2, HAL, ADARB1, NCK2, MEFV, HECA, AGO3, RPS6KA4, RAB27A, CCR2, SCIMP, PIWIL4, NEDD9, DENND2B, RIN2, SNX11, HTR3A, LHFPL2, ALKAL2, IQCE, FCER1A, ANKRD22, ESPNL, GRAMD1B, FAM107B, APOL3, HLA-DMB, LIPN, CHST15, FAM161B, VPS25, C1orf53, NPFFR1, TFDP1, DCBLD1, RBPJ, MYH11, ATP11A, BLNK, WIPI1, FCER1G, KIF7, RNF11, N4BP1, EPHB3, ASXL2, NDUFS8, SLC45A4, PDC, HSPBAP1, TIFAB, PIWIL2, TOMM20, TRRAP, GMDS, IL1RN, PDGFRB, SP1, HMGN4, TRIM34, TRPM2, TRABD2A, PRKRIP1, EEPD1, VWA3B, CLEC4C, EEFSEC, GFOD1, ELANE, NHSL2, AGTRAP, CCL24, NIPAL1, MMD, KLF7, PLEKHG6, INPP5D, BCOR, SGPL1, TMEM63A, LOXL2, TREM1, IGSF6, SORT1, MYEOV, DAAM1, CPM, FOXP1, BRD4, ZNF414, COL23A1, ITGB7, LRIG1, ERP29, GLB1, SFT2D3, MYL6, RASA3, CD244, CATIP, APBB1, CA5A, ASB1, ABTB2, CD101, SLCO4A1, RCAN3, DHX16, SSH2, CPVL, BORCS6, SBNO2, AGXT, PCGF5, SIGLEC1, MICAL2, S100P, JAZF1, ENOX1, GPR65, CDC14A, MRPS23, SPP1, TAF4, NUGGC, LRRC8C, MMRN2, CCN6, COPS6, SHANK2, MS4A3, COL25A1, ATXN1, WDR64, ZNF710, PPP1CB, MAX, WAS, ARID3A, TOP1MT, MAEA, STK17A, TRIB1, ARMC8, TPM3, FKBP5, FOS, PRKCE, RFC3, PKM, CDC42BPB, RPS6KA1, STK33, IL31RA, RADIL, PREP, TSHR, TSBP1, TRIM31, MED12L, MCOLN2, EP400, RFC2, MIPEP, MEF2C, AFF1, DRC10, FGGY, ZFR, SPATA31G1, SIK1, DOP1B, MITF, DMRT1, CES1, CUL4A, KIF13A, ITSN1, TNN, HCAR2, SLC29A3, SLC8A1, PRKAR1B, IRF8, CYFIP1, PTPRN2, AVIL, CDYL, RGS12, BANP, EHMT1, CHST2, PRKAG2, MED29, SPATA3, SH3PXD2B, FILIP1L, CSTA, STRN3, MS4A7, FOXJ2, ZNF438, IFT56, TMEM154, KLF13, VEGFA, COX19, NDUFS2, PTPRJ, ZFYVE28, PDE11A, BCL6, ST3GAL3, TMEM109, CDC42EP3, SAMD4A, FOXK2, FARP2, ITGAE, RPN1, DENND3, GRAMD2B, MAP3K20, HCAR3, ATF7, CHCT1, CELF2, CITED2, KIFBP, XRCC5, TRIM69, IER3, XK, RUNX3, ODAD4, NRROS, IFFO1, WIPI2, TRAF6, PRTN3, APLP2, CD5L, SEMA4F, TSNARE1, TRIM27, CDKN1A, SLAMF7, LMNTD1, CDH1, SEMA6B, PRKD3, COMMD6, TEX2, PARD3B, COQ8A, UCK2, MYL10, EXOC2, KDM4A, FXYD1, CLSTN1, FAM114A1, SRPX2, ADAP1, MGRN1, SEC14L1, EFNA4, CYRIA, UBAC2, MARCO, ARHGEF10, MGLL, BRWD1, STK24, RNASE2, RPH3AL, TP53RK, CYSTM1, PEPD, ATXN7, ZDHHC19, ITPRID2, AUP1, ABHD15, FAM20C, PFDN5, FYB1, ZBTB12, CCR6, HHLA2, NRP1, PANX1, TSPAN2, ALDH2, SDC2, CRIP3, RAP1GDS1, TAF5L, CDH23, NABP1, KIF21B, AZU1, PROC, TREM2, IL10RA, CEP85L, BIK, FXYD3, ITGB1, ZNF385A, ENTPD7, CYRIB, STX5, RNASE7, IFNGR2, TTLL4, LPP, SCARB1, KIAA0930, PRKN, IRAK3, PHLPP1, YIF1A, GPR34, CAVIN1, FNDC3A, SC5D, HIPK2, STARD13, KSR1, MKNK1, XCL2, TSGA13, ANKRD33B, TRMT6, ID2, HTRA1, CCR7, WDR49, CHRNA6, CHSY1, OSBPL10, TBL1XR1, SEMA4A, SYS1, DIAPH1, BLTP3A, HDAC4, SSBP3, AKAP13, ST8SIA4, CTSZ, LRRC32, SLC44A3, BMF, TTC39C, CD300C

Column: ncomms9489-s2.xlsx-CMPvsGMP-Gene
Caption: Supplementary Data 1DMR lists for the comparisons in Table1
Genes (633): ATP2A3, CD36, RPTOR, AVIL, DDAH1, CLDN3, NABP1, DNASE1L3, PDLIM1, SPOCK2, INHA, STRN3, DMTN, FCER2, ZDHHC19, ANGPT2, C5AR2, SEC14L2, FAM114A1, KDM4C, BCAT1, PRKCQ, EPB42, TP53RK, ERP29, ADORA2A, ST7, IL40, DCBLD1, ARID3A, IL27, LRIG1, IRF8, CDC42BPB, TOP1MT, ST3GAL1, CACNA1D, CELF2, ABCG1, SLAMF7, AREL1, CSPP1, ITGAE, MSMP, CALHM6, FNDC3A, FKBPL, CSTA, TRABD2A, ZNF438, HMHB1, ASB1, JUNB, HMCES, SCIMP, BCL6, OSBPL6, CD244, MYH11, PRDM1, TREM2, SLC11A1, RASA3, CDK6, ABCC4, RIN2, PIWIL4, FECH, PDE6G, NUP210, ZNF19, CD59, IFNGR2, QTMAN, DLC1, ABTB3, NLK, RELT, IRF2BP2, TFR2, NPHP1, CD40LG, NUGGC, AZU1, POC1B, WBP4, ATP6V0A4, ENOX1, DOCK9, MAP3K20, ACKR1, TNN, DCAKD, SOS1, PIP4K2A, CD7, CYB561, STOML1, CAPZA2, AUP1, PFKP, AK9, UBE2V1, PDCD6IP, ZNF652, AMOTL2, KIF13A, PDE6A, STAT3, DDX6, LYSMD2, BAHCC1, ANO6, ATP11A, FGGY, ALDH2, ARID2, KLF1, PTPRE, PPP2R5A, GOLGA3, NRP1, ARID4B, TOMM34, FOXP1, MKNK1, PTGFRN, MCU, UBR1, XPO7, GATA1, PHGR1, ZNF280D, SND1, RBPJ, PDGFC, TRPM2, ZNF385A, ELMO2, XRCC5, GNE, TTC39C, CUL4A, MARCO, IBA57, DGLUCY, IKBKB, NLRC3, LPP, CPVL, HTT, BIN3, CCN4, GCNT2, NEDD9, EHMT1, TIGD2, ARHGEF10, TSNARE1, EP400, SLC25A3, KIAA0232, MFSD2B, MPHOSPH9, BCL2, RAD51B, GABBR1, RIN3, HTRA1, PRR16, ABR, ZNF704, HSPBAP1, HDAC4, ZDHHC14, LMNTD1, FXYD2, HIPK1, IL31RA, DMRT1, CAVIN2, COX19, AP1M1, PIK3R1, MGAT5, DAAM1, MYLK3, BCL2A1, MGAT5B, NDUFS8, ECM1, ZNF552, NCK1, BRD1, HBG2, LY6H, PLEKHA8, ZNF425, TMEM254, PDIA6, PROC, TTC7A, THADA, TESC, PRKCE, AFG2A, STX5, ERI3, CFAP45, ANK1, KATNB1, UBASH3A, SYNJ2, CDKN1A, CDH1, DRC8, EXOC2, ART4, CTSG, PRDM16, CES1, ZNF689, FOXO1, CEP350, RPS6KA2, CHCHD10, RPS6KA1, PIK3CG, PTPRJ, WAS, SLC44A3, FRMD4B, RHD, NEURL1B, CATIP, WDR59, XPNPEP2, IFFO1, HPS6, KIAA0930, FXYD1, RHCE, MYOM2, TRAF6, PIWIL2, RPN1, APOL3, SNX11, SLC25A36, XCR1, GAS7, SORL1, MEFV, KCNMB2, JAZF1, MYL4, CRIP3, TMEM150B, MTCL2, SH3RF3, EEIG2, HS3ST3B1, RGS17, AXIN2, FHIT, COL6A1, HTR3A, NPFFR1, ANKRD22, PTPRN2, RGCC, CTR9, TBC1D22A, NCR1, BLOC1S4, SLC10A2, CTBP1, CHST15, IL5RA, BANP, KIF7, SBNO2, TAF1B, ITIH4, RPS6KC1, AAK1, SCHIP1, HPSE2, MEF2C, GCLC, INF2, AFP, XCL2, ADGRG6, RNF122, ARL4C, SLC2A9, SLC40A1, ZNFX1, BRD4, RXRA, APBB1, HMGA2, MAD1L1, KIF13B, DNAH17, MYOT, KRT19, PEX5, TSGA13, LPAR5, ATXN1, RIC1, ZFAND3, SGPL1, FOXK2, IQSEC1, GMPR2, MGLL, UBE4A, COL23A1, TOLLIP, TNS3, VWA3B, HLX, TTLL9, ANKRD33B, PCNX1, ATG10, KIAA0319L, TMEM17, PRTN3, INHBA, METTL24, RADIL, IL1RN, LOXL2, IL33R, FAM107B, ASH1L, TOMM20, GSE1, WDR64, P2RY13, CAST, TSHR, MARVELD1, SLC45A4, VAV2, ZNF611, CALHM1, BNIP5, CPA3, MED29, KLF7, ZNF202, RAB7A, LCN6, LAT2, CCDC149, CFAP74, PREP, HECA, ABCB9, IL10, IGSF6, PFKFB3, GATA2, SIGLEC1, CPEB3, RBM23, RUNX3, RNASE3, GLB1, KEL, PHLPP1, GSX2, ALCAM, TIFAB, IQCE, SLC29A3, KIF20B, MED12L, GJB6, TFB1M, MSS51, BLK, ZFR, TPCN2, MS4A3, DENND1B, SWT1, PRMT3, IDH2, TRRAP, STARD13, CCL24, FIBCD1, EZH2, NGFR, GRN, TSPO2, ZNF862, MTX2, HK2, LHFPL2, SECTM1, DSE, CRYM, MACC1, NLRP3, ELANE, CYB5B, ANKRD28, MICAL2, INTS1, SPATA3, EXOC6B, NDUFS5, ETFB, DENND3, PSMB8, IL17RD, PRKCB, IFT56, DNAJB13, LEKR1, LONRF1, TRIM27, TRIM71, MPEG1, SSH2, HMGCL, PSORS1C1, PITPNC1, NDUFS2, VPS53, SLPI, MYEOV, RPH3AL, GUCY1B1, ZFPM1, CYBRD1, NIPAL1, TOX2, MITF, CYFIP1, CREBBP, BABAM2, RGS12, PLXNB2, SPTBN2, TSPAN2, ZNF710, WDR49, FTO, CHST2, SLC4A1, EPC1, SFT2D3, ZNF217, ZNF462, CACHD1, CCRL2, EPS15, FAM161B, C4orf36, AIP, PBX1, FCER1A, QRICH1, CHCT1, ITPRID2, LRRC17, GFOD1, ZNF175, TMEM86B, CSNK1G3, UBR4, MKRN1, CD93, LITAF, CLN8, GLCE, ZBTB32, ANKRD55, SPRED2, TFB2M, ACVR2A, ARL4D, ACTN4, CBFA2T3, STK33, CD300LB, TAF5L, ARHGEF6, CTSZ, MAS1L, RBM19, PLEKHA7, MTSS1, NPL, SCARB1, LRRC8C, COL25A1, ICAM2, MND1, ARNT2, CD300C, SLC66A1, SH3PXD2B, EXPH5, PEPD, CACNA2D4, TMEM109, GSAP, MSRB3, PTGR3, BTC, GTPBP1, FYCO1, EXOC3L4, BBS9, PRKAG2, FAM20B, MRPS18B, SHPRH, SEC14L1, ZBTB38, QKI, PRKN, PCGF5, PRSS48, BICD1, MS4A7, ERICH5, PTPN6, KIF21B, DDX17, IL4, CYRIB, KIF5C, MGRN1, ERMAP, RAI1, ITGB1, HK1, TPX2, OPA1, SLC8A1, VWF, GIMAP8, APLP2, MYO1G, SYNGAP1, HLA-DMB, MEST, SPIDR, CERT1, NFE2, PELP1, TAPT1, KIF26A, SH3BP4, SVOPL, COMMD6, TRPS1, TRERF1, S100A8, CLCN1, CCL3, KLRK1, SLC39A4, ERCC3, CITED2, NFKBIA, PCGF3, RIPOR2, RFXAP, PLEKHA6, MYB, EBF1, BLNK, NFE2L2, SPATA31G1, NRROS, INPP5F, PPP1CB, HLA-DMA, TREM1, SYNGR1, FXYD3, TIMP2, ZNF215, PRKRIP1, CCDC88A, SYS1, PIK3CD, PELI2, CHSY1, TRIM34, DIAPH1, HHLA2, DHX15, PSMB9, STAM2, MAEA, MAP3K14, FCAR, TRMT10C, ACTBL2, SEMA3D, MEF2D, FILIP1L, SLC12A7, GRAMD1B, BANK1, IL3, MPO, VKORC1L1, IRAK3, NR5A2, CUX1, EPHB3, TSBP1, CYP2S1, TPM3, PITRM1, ZFYVE21, GASK1B, TRAK1, CDYL, ZSCAN20

Column: ncomms9489-s2.xlsx-CMPvsMEP-Gene
Caption: Supplementary Data 1DMR lists for the comparisons in Table1
Genes (289): ASB1, TMPRSS12, BAX, VKORC1L1, AGPAT4, TPM3, NECTIN1, LGALS3, SLPI, MRC2, SLC3A2, BLOC1S5, IL18BP, GDF2, USP6NL, IL1B, MPHOSPH9, CD40LG, TRIO, TMEM80, ABCA4, TNK2, FLT1, RNF144A, CABP5, CD47, MAP4K3, FARP1, GJA5, MAP3K12, MYEOV, MED13, ANKRD9, TRAM2, NOTCH1, CCR8, DHX16, SLC13A2, SPATA13, CTSO, SEMA4B, CFAP45, ZNF688, PARVG, CTBP1, RBM19, ELMO3, MS4A3, ARHGEF12, ABR, IL40, SLC44A4, NCR1, QTMAN, PDE6H, ST6GALNAC1, RHCE, IQSEC1, TUBB1, CALD1, WDR26, CPA3, CD34, CSRP3, IFIT1B, ERICH6B, AZIN1, ACTL6B, RILP, RREB1, EGR2, SLF2, DNAJB6, DNAJA4, VAMP4, SYNGR1, UNKL, GATB, PIK3CD, WRN, ZFPM1, ABHD16A, ATP7B, RTN4, RHD, CD180, FBLN2, PRKAA1, LPAR5, YBX1, RASSF5, SLC12A7, PDE6G, PKLR, TMEM14C, TMEM183A, FOXK2, DMTN, FGF7, ACAT1, ART4, SLC6A19, BORCS7, EXOC6B, ASAP1, ACTMAP, KIF5C, UBR3, EPS15, C6orf47, TRAF3, VPS13D, SLMAP, RAPGEF6, DCUN1D1, IDH2, SVOPL, SEMA3B, SLC39A4, EGFL8, GRM4, RORA, MANBA, CYP4F12, ACP3, ZHX2, RIPOR1, VAV2, WBP1L, NAA60, ANKRD33B, VANGL1, INHA, MTMR12, NPL, UBE2J2, TOLLIP, KEL, XPR1, CD7, PUM2, ZDHHC14, QTRT2, KLF1, ANK1, GAB1, DNAJC17, LRRC4C, H3C2, MFSD2B, ZBTB44, ACSL6, PSMB8, BCAT1, ITIH4, CX3CR1, TIMP2, CYP8B1, STAT5A, RELL1, ARL4D, RAB3IL1, INTS9, UTS2, AHSP, FLI1, MRPL13, CLN8, XRCC3, NFE2, AFF1, PSMB9, TRIM15, PRPSAP1, ATXN1, SECTM1, RNF182, LCP1, ST3GAL2, PIGL, PDZD8, SHANK3, MGAT5B, TRAPPC9, SND1, DAG1, INPP4A, GNPTG, SERINC2, BAIAP2, ANKRD22, GPC4, ZFYVE21, FNTA, TXNDC2, PLEKHG6, RAI1, LIME1, SH3TC2, DLGAP2, ATP6V1C1, LHFPL6, NRIP1, PLEC, NAP1L4, CALM1, ENDOD1, BCL11A, TFRC, ZNF697, PAQR8, CIROZ, SEC14L4, PIK3R1, EXPH5, MUC21, WDR81, SERPINF1, MGRN1, RDH14, GSTO1, RBPMS2, CHID1, ZNF556, GSE1, SYTL2, POU2F1, ACOX1, UBASH3A, TRIM29, TRAK2, GPR63, LDLRAD3, CRIM1, PNKD, FCGR2A, TSPO2, LCTL, ERMAP, INF2, CRYAA, MBD5, CHFR, EHD3, TPM1, MARVELD1, SLC7A5, UBXN6, PPT2, GALNT10, RPTOR, EPHX1, EPN1, NARF, ACKR1, AIP, EXOC3L4, TPRA1, FBXO31, GNB3, GATA1, TSPAN13, CDH1, MYL4, RNF220, TACC1, SCNN1A, LRR1, TMEM18, TRIM31, TCF3, CYBRD1, KIF26A, TRHDE, ITGB7, ABHD18, ITGB1, HSPG2, GPHRA, CPE, TDRD10, FKBPL, LEKR1, MTHFD1, CCR2, WHAMM, AKR1E2, REXO2, QPCT
